Gene lists read by software from the paper's tables and supplementary files (Rummagene). Names were converted to human gene symbols, whatever the organism studied; row order is not kept.

Genes (73): ADORA1 ADORA2A ADORA3 ADRA1A ADRA2A ADRA2B ADRA2C ADRB1 ADRB2 ADRB3 AGTR1 AR AVPR1A AVPR2 BDKRB1 BDKRB2 CACNA1B CACNA1C CCKAR CCKBR CHRM1 CHRM2 CHRM3 CHRNA10 CNR1 CRHR1 CRHR2 DRD1 DRD2 DRD3 DRD4 EDNRA EDNRB ESR1 ESR2 GABRA1 GHSR GIPR GRIN3A HCAR2 HRH1 HRH2 HRH3 HTR1A HTR2A HTR2B HTR2C HTR3A KCNH2 MAOA MC3R MC4R MLN NPY1R NPY2R NR1I2 NR3C1 NTSR1 OPRD1 OPRK1 OPRM1 PDE3A PDE4D PGR PTGS1 PTGS2 SCN5A SLC29A1 SLC6A2 SLC6A3 SLC6A4 TACR1 TBXA2R
Column: NIHMS373071-supplement-3.xls-S2_Safety_targets-Target; NIHMS373071-supplement-3.xls-S7_Target_Promiscuity-Target

Genes (35): ADRA1A ADRA2A ADRA2B ADRA2C ADRB1 ADRB2 AR CHRM1 CHRM2 DRD1 DRD2 DRD3 DRD4 GABRA1 HRH1 HRH2 HRH3 HTR1A HTR2A HTR2B HTR2C HTR3A KCNH2 NR3C1 OPRD1 OPRK1 OPRM1 PDE4D PGR PTGS1 SCN5A SLC6A2 SLC6A3 SLC6A4 TACR1
Column: NIHMS373071-supplement-3.xls-S3_Confirmed_predictions-Target

Genes (49): ABCB1 ADRA1A ADRA1B ADRA1D ADRA2A ADRB1 ADRB2 AR CACNA1G CCR2 CHRM1 CHRM3 CHRM4 CHRM5 CYP19A1 CYP2D6 DRD1 DRD2 ESR1 HRH1 HRH2 HRH3 HRH4 HTR1A HTR1B HTR2A HTR2C HTR3B HTR4 HTR6 KCNH2 KCNH7 LTB4R NR3C1 NR3C2 OPRD1 OPRM1 PDIA2 PGR SCN10A SCN11A SCN5A SCN8A SCNN1A SLC18A2 SLC6A3 SLC6A5 TACR1 VDR
Column: NIHMS373071-supplement-3.xls-S3_Confirmed_predictions-Closest_known_target

Genes (224): ABCB1 ABCC8 ABCC9 ABCG2 ACE ACHE ADORA2A ADORA2B ADRA1A ADRA1B ADRA1D ADRA2A ADRA2B ADRA2C ADRB1 ADRB2 ADRB3 AGTR1 AKR1B1 ALB AR ATP1A1 BCHE CA1 CA10 CA11 CA12 CA13 CA14 CA2 CA3 CA4 CA5A CA5B CA6 CA7 CA8 CA9 CACNA1A CACNA1B CACNA1C CACNA1D CACNA1E CACNA1H CACNA1S CACNA2D1 CACNB1 CACNB2 CACNB4 CACNG1 CHRM1 CHRM2 CHRM3 CHRM4 CHRM5 CHRNA1 CHRNA10 CHRNA2 CHRNA3 CHRNA4 CHRNA5 CHRNA6 CHRNA7 CHRNA9 CHRNB1 CHRNB2 CHRNB3 CHRNB4 CHRND CHRNE CHRNG CYP19A1 CYP2C19 CYP2C9 CYP3A4 CYP3A5 DHFR DRD1 DRD2 DRD3 DRD4 DRD5 EGFR ESR1 ESR2 GABRA1 GABRA2 GABRA3 GABRA4 GABRA5 GABRA6 GABRB1 GABRB2 GABRB3 GABRD GABRE GABRG1 GABRG2 GABRG3 GABRP GABRQ GABRR1 GABRR2 GABRR3 GLRA1 GNRHR GRIA2 GRIK2 GRIN1 GRIN2A GRIN2D GRIN3A GRIN3B HMGCR HRH1 HRH2 HRH4 HTR1A HTR1B HTR1D HTR1E HTR2A HTR2B HTR2C HTR3B HTR6 HTR7 KCNH1 KCNH2 KCNJ1 KCNJ11 KCNMA1 KDR LACTB MAOA MAOB MAPK14 NISCH NR1I2 NR3C1 NR3C2 OPRD1 OPRK1 OPRL1 OPRM1 PDE10A PDE11A PDE1A PDE1B PDE1C PDE2A PDE3A PDE3B PDE4A PDE4B PDE4C PDE4D PDE5A PDE6A PDGFRA PDGFRB PGR POLA1 POLG PPARA PPARG PTGER2 PTGER3 PTGER4 PTGS1 PTGS2 RXRA SC5D SCN10A SCN11A SCN1A SCN1B SCN2A SCN2B SCN3A SCN3B SCN4A SCN4B SCN5A SCN7A SCN8A SCN9A SCNN1A SCNN1B SCNN1D SCNN1G SERPINA6 SIGMAR1 SLC10A2 SLC12A1 SLC15A2 SLC6A2 SLC6A3 SLC6A4 SRC SRD5A2 TEK TOP1 TOP2A TOP2B TSPO TUBA1A TUBA1B TUBA1C TUBA3C TUBA3D TUBA3E TUBA4A TUBA8 TUBB TUBB1 TUBB2A TUBB2B TUBB3 TUBB4B TUBB6 TUBD1 TUBG1 TUBG2
Column: NIHMS373071-supplement-3.xls-S5_Target-ADR_associations-Target

Genes (21): ADRA1A ADRA2A ADRA2C ADRB1 ADRB2 AR CHRM1 CHRM2 DRD2 DRD3 HRH1 HTR2B NR3C1 OPRD1 OPRK1 OPRM1 PGR PTGS1 SLC6A2 SLC6A3 SLC6A4
Column: NIHMS373071-supplement-3.xls-S6_Novel_off-target_and_ADRs-Target

Genes (21): ADRA1A ADRA1B ADRA1D ADRA2A AR CHRM1 CHRM3 CHRM4 ESR1 HRH1 HTR1A HTR1D HTR2A NR3C1 PGR SCN10A SCN5A SERPINA6 SLC6A3 SLC6A4 TEK
Column: NIHMS373071-supplement-3.xls-S6_Novel_off-target_and_ADRs-Alternative_target

Genes (7): CHRM2 HRH1 OPRM1 PGR PTGS1 SLC6A3 SLC6A4
Column: nihms373071.nxml--Target
Caption: of the new Drug-Target-ADR link was stronger than that for any previously known target (**Table 2**)  Characteristic new, confirmed targets that are associated with adverse drug reactions of the drugsAdverse drug reactions are listed that are more strongly associated with the predicted target than any known target together with pharmacokinetic data (AUC and Cmax), where available. Where pharmacokinetics (PK) and pharmacodynamic activity (PD) was available, drugs have been identified that behave comparably to the predicted drug and also cause the adverse eventPTGS11.79SLC6A4HRH11.49SLC6A3CHRM2PGROPRM1

Genes (9): CACNA1G CCR2 CYP2D6 ESR1 HTR4 KCNH2 KCNH7 SCN5A SLC6A3
Column: nihms373071.nxml--Closest_known_target

Paper: PMC3383642
